Paper: PMC11994357
Source: Rummagene, which extracts columns of genes from supplementary tables. Genes are given as human symbols even where the study used another organism, and not in the table's order.

Column: mmc11.xlsx-HighDose_Day1-Human_ortholog_name
Genes (172): ABCC1, ABHD6, ACO1, AGRN, AKAP9, APOL2, APOL4, APOL6, ARMCX1, ATF3, ATP13A3, BATF3, BCL2L14, BRD10, BRWD1, BST2, CACNA1D, CALHM6, CASP1, CASP5, CCL8, CEP120, CITED2, CMPK2, CMTR1, CNP, CORO2A, CPD, CTNNBL1, CXCL10, CXCL8, DDX60, DDX60L, DHX58, DNPEP, DTX3L, EHD4, EIF2AK2, ERAP2, ERO1A, ETV7, FAM216B, FAP, FBXO6, FHAD1, GBP1, GBP2, GBP3, GBP6, GCH1, GIMAP4, GLRX, GM2A, GNB4, GPR84, HELZ2, HERC5, HERC6, HES4, HIRA, HSH2D, IFI16, IFI27, IFI35, IFI44, IFI44L, IFI6, IFIH1, IFIT2, IFIT3, IFITM1, IL1R1, IL1R2, IL1RN, IRF7, ISG15, ISG20, JAK2, KAT2A, KCTD14, KIT, LAP3, LGALS3BP, LGALS8, LIG1, MFSD12, MILR1, MMP1, MOB3C, MOCOS, MOV10, MR1, MT3, MX1, MX2, MYO7B, NAGK, NAPA, NCOA7, NUB1, OAS1, OAS2, OAS3, OASL, P2RY14, PARP12, PARP14, PARP15, PARP9, PHACTR2, PHF11, PLA2G4C, PLAAT3, PLAAT4, PLAC8, PLSCR1, PML, PPA1, PPM1J, PSMA3, PSME2, RAB44, RBM43, RFK, RFLNB, RIGI, RIN2, RMI2, RNF213, RSAD2, RTP4, S100P, SAMD4A, SAMD9, SCIN, SECTM1, SERPING1, SHFL, SHROOM4, SIGLEC1, SLFN12, SLFN5, SNTB1, SP100, SP110, SP140, SPATS2L, STAT1, STAT2, SUCNR1, TANK, TASL, TDRD7, TFEC, TLR3, TMEM123, TMPRSS2, TMSB10, TNFSF10, TNK2, TRAFD1, TRIM14, TRIM21, TRIM25, TRIM26, TRIM38, TRIM6, UBE2L6, UNC93B1, VAMP5, XAF1, ZBP1

Column: mmc11.xlsx-HighDose_Day3-Human_ortholog_name
Genes (60): APOL2, APOL6, BCL2L14, C10orf143, CASP5, CMPK2, CMTR1, CXCL10, DDX60, DHX58, EIF2AK2, GBP3, GLRX, HELZ2, HERC5, HERC6, IFI16, IFI27, IFI44, IFI44L, IFI6, IFIH1, IFIT2, IFIT3, IRF7, IRF9, ISG15, ISG20, KCTD14, MR1, MX1, MX2, OAS1, OAS2, OAS3, OASL, PARP12, PHF11, PLA2G4C, PLAC8, PLSCR1, RIGI, RIN2, RNF5, RSAD2, RTP4, SECTM1, SHROOM4, SIGLEC1, SLC3A2, SLFN5, SP140, SPATS2L, TLR3, TMEM123, TMPRSS2, TRIM14, TRIM6, UBE2L6, XAF1

Column: mmc11.xlsx-LowDose_Day1-Human_ortholog_name
Genes (141): ABCA4, ABHD6, ACO1, ANKFY1, AP1AR, APOL2, APOL6, ARMCX1, ATF3, ATXN7, BATF3, BCL2L14, BST2, C21orf91, CALHM6, CASP1, CASP10, CASP5, CCL8, CD274, CD33, CFTR, CGAS, CISH, CMTR1, CNP, CORO2A, CXCL10, CXCL6, CXCL8, DDX60, DDX60L, DHX58, DTX3L, DYNLT1, EHD4, EIF2AK2, EPSTI1, ETV7, FAP, FAS, FBXO6, GBP1, GBP2, GBP3, GBP6, GCH1, GNB4, GPR84, HELZ2, HERC5, IFI16, IFI27, IFI35, IFI44, IFI44L, IFI6, IFIH1, IFIT2, IFIT3, IL1RN, IRF7, ISG15, ISG20, KCTD14, LAP3, LGALS3BP, LGALS8, LPCAT2, MILR1, MITD1, MMP1, MOB3C, MOV10, MR1, MX1, MX2, MYO7B, NAGK, NAPA, NCOA7, OAS1, OAS2, OAS3, OASL, OGFR, P2RY14, PARP12, PARP14, PARP15, PARP9, PHACTR2, PHF11, PLA2G4C, PLAAT4, PLAC8, PLSCR1, PML, PPA1, PSMA3, PSTPIP2, RAB44, RBM43, RHBDF2, RIGI, RIN2, RNF19B, RNF213, RSAD2, RTP4, S100P, SECTM1, SHROOM4, SLFN5, SMTNL1, SOCS1, SP100, SP140, STAT1, STAT2, TANK, TASL, TBL1XR1, TDRD7, TIFA, TMEM62, TMPRSS2, TNFAIP6, TNFSF10, TRAFD1, TRIM14, TRIM21, TRIM25, TRIM26, TRIM6, UBE2L6, UNC93B1, WARS1, XAF1, ZC3HAV1, ZNF267

Column: mmc11.xlsx-LowDose_Day3-Human_ortholog_name
Genes (35): ABCA4, APOL2, APOL6, BCL2L14, CXCL10, DDX60, DHX58, EIF2AK2, HERC5, IFI27, IFI44, IFI44L, IFI6, IFIH1, IFIT2, IFIT3, IRF9, ISG15, MX1, MX2, MYO7B, OAS1, OAS2, OAS3, OASL, PLA2G4C, RIGI, RTP4, SECTM1, SHROOM4, SPATS2L, TMPRSS2, TRIM14, TRIM6, XAF1
